Source: Rummagene, which extracts columns of genes from supplementary tables. Genes are given as human symbols even where the study used another organism, and not in the table's order.

Genes (26): AKT1, AKT2, AKT3, CD34, DLL1, DLL3, DLL4, FLT1, FLT3, FLT3LG, FLT4, HES1, JAG1, KDR, MCAM, NOTCH1, NOTCH2, NOTCH3, NOTCH4, PDGFRA, PDGFRB, PDGFRL, PECAM1, RBPJ, RBPJL, VWF
Column: ijo-55-06-1296.nxml--Gene_symbol
Caption: Notch pathway components, and 27 tumour angiogenesis-related genes, all showed significant downregulation (Fig. 6B; **Table II**)  Results of angiogenesis-related genes from the cDNA microarray analysisCD34FLT1FLT3FLT3LGFLT4PDGFRAPDGFRBPDGFRLPECAM1KDRMCAMVWFAKT1AKT2AKT3NOTCH1NOTCH2NOTCH2NLNOTCH3NOTCH4RBPJRBPJLDLL1DLL3DLL4HES1JAG1

Paper: PMC6831202
